Gene lists read by software from the paper's tables and supplementary files (Rummagene). Names were converted to human gene symbols, whatever the organism studied; row order is not kept.

Genes (5): BTK, BRD9, AR, STAT3, IRAK4
Column: 41573_2021_Article_371.nxml--Target
Caption: The era of rationally designed targeted protein degraders as potential human therapeutics began in 20**1**  Heterobifunctional PROTAC targeted protein degraders in clinical developmentARERBCL-xLBRD9IRAK4STAT3BTKEGFR-L858RTRK

Paper: PMC8765495
